Gene lists read by software from the paper's tables and supplementary files (Rummagene). Names were converted to human gene symbols, whatever the organism studied; row order is not kept.

Genes (5): UNC5D SAC3D1 MVK CCDC57 SNX15
Column: genes-11-00661.nxml--Gene_Name
Caption: sequences of the HBV and human genomes with sequence reads >100 are shown in **Table 2**  HBV and human genomes in PLC/PRF/5 cells determined by HBV sequence capture-based next-generation sequencingUNC5DSNX15SAC3D1MVKCCDC57

Paper: PMC7348787
